Paper: PMC8536446
Gene lists read by software from the paper's tables and supplementary files (Rummagene). Names were converted to human gene symbols, whatever the organism studied; row order is not kept.

Column: JIR2021-5857214.nxml--Genes
Caption: SYBR®qPCR Mix and a LightCycler 480 Real-Time PCR system. Primer sequences are exhibited in **Table 1**  Primers for real-time PCRGAPDHFGD5-AS1miR-129-5pBST2CD80CD206CD163CD86
Genes (6): BST2 CD163 CD80 CD86 GAPDH MRC1
